Source: Rummagene, which extracts columns of genes from supplementary tables. Genes are given as human symbols even where the study used another organism, and not in the table's order.

Genes (482): ZBTB43, FKBP5, MRPS9, MRPL57, CUL5, EVI5, H6PD, GRIN2A, TMEM50A, KDELR2, ZRANB1, TBL1X, PPM1L, RPS6KA1, ZNF513, ZFPM2, GTPBP1, KLHL20, NOVA1, PAQR8, CACNG8, KMT5B, UNC5D, ZBTB40, PRRT4, HIF1A, ZHX2, COLGALT2, YIPF5, ZDHHC3, C1orf226, AHDC1, SFSWAP, PPP1R42, CRYGS, HDAC9, PGPEP1, IVD, SH2B3, FRMD5, SPATA33, ZFP36L2, NTSR2, CNOT8, ARHGEF40, ORAI2, TENM2, RORA, AHCYL2, EVPLL, KCTD7, IL1RN, KDM5C, NRSN1, ACTR8, SYT13, AGO4, ELMOD3, YPEL4, NKD1, DACH1, ARRDC3, TRPS1, P2RX7, PSD2, FAM110A, KIAA1958, SPRN, SPOCK3, COA1, ATOH8, CREB1, NSMF, RTN1, ETNK2, ARGLU1, KLF12, PLAU, MBNL2, SEH1L, MICB, VDAC2, FERMT2, GBP1, PEX19, AFAP1L1, RNF19A, THG1L, ATRIP, PRH2, STXBP5, SNX30, UNC5B, PADI2, PAPPA, KLHDC10, FBXO39, BAIAP2L1, NFIB, AGFG1, ACP7, ATP11C, SPTB, WDR4, LIMS1, USP10, CDKL2, PAK2, FAM107B, TOP3A, VPS53, KCNK10, ZBTB18, TTPAL, SULF2, PCGF3, ZNF704, MAST4, SNAP25, XPR1, ABHD10, AGO1, PLXNB2, CCNYL1, RAB3GAP1, ST3GAL2, TCEA1, KDM5A, SIRT1, ICOS, TMEM245, DIP2C, ZNF385A, THRB, RLN3, MICAL2, SOCS5, MYD88, PPARA, EFNB3, TRIOBP, CNTLN, MCTP1, KLHL18, NAA15, PSD3, CGGBP1, CMBL, IGFBP3, RARA, DEK, NEUROD1, ETS2, AP1G1, RASSF8, ZDHHC5, CHST6, PPARGC1A, DNAJB11, ERI1, KANK1, ARRB1, TMTC4, PDIK1L, CSRP2, TRPC7, TOM1L1, LYPLA1, ADAMTS1, SFTPA2, TRPC1, AGO2, KDM4A, CAPN6, BAZ1B, NUDT7, BMP6, RPRD1B, FYRD1, SGTA, ANKRD33B, SZRD1, RAC1, IGFBP2, DCP1A, LRRCC1, PSEN1, GPATCH2L, PLXDC2, AMH, XPNPEP3, AREL1, DCUN1D2, LSM14A, DENND6A, POU2F1, ST6GALNAC4, DUSP16, LRATD2, H2AX, OPRPN, SLC35G3, USP49, DLST, SLC35F1, OPA3, RIMS2, ZER1, CLIC6, ADCYAP1R1, KIF9, VSIG10, VEZF1, VIM, ATP8A1, JMJD8, FAM168A, GPHN, CLEC1A, EFCC1, MORN1, TCF12, PDE7B, TM9SF3, PLPP6, NMUR1, GALM, EIF3J, CLVS1, HECTD2, SOX13, CORIN, CSF1, SUSD6, WDCP, SERTAD4, BLZF1, FAM180A, SENP1, FOXP4, CISD2, BAZ2B, DGCR2, RIMS4, EN2, OXNAD1, SORCS2, RND3, ZFAT, BCL2, CACNA2D1, CALHM5, TGIF2, CHST10, GAB4, MXD4, FRG2, NSFL1C, COA4, CREBZF, SPINK7, MIER3, SF3B5, GPR156, ARL4A, COG7, GAB2, GPAM, LRRTM4, PCMTD1, LAYN, AMMECR1, ZNF562, CCAR2, CEACAM19, SLC6A1, TMPO, CASP3, SORBS2, CCND3, HK1, CREB3L2, TCP11, KLF11, TIPARP, PARVA, MBNL3, ARL5B, DESI2, MYO1C, BLCAP, EDC3, GATAD1, NLN, PLA2G4C, AMMECR1L, CNOT6L, APPBP2, PPIP5K1, GOSR1, WWC1, CPSF7, PPIE, SIN3A, TEAD1, GRID1, CS, TCEAL5, ATG5, ST3GAL3, SFTPA1, S100A7A, LIN9, CLNS1A, TMOD2, ZNF275, RMND5A, DHTKD1, PHF12, THAP11, CEP126, KLLN, ARHGAP32, JAZF1, KBTBD4, SELENOI, TSC1, FBXO17, SYNJ2BP, CCDC149, MAN2A1, FOSL2, OPRM1, UBE2R2, PARD3B, TBC1D4, TERF2, TMC7, VCF2, DTX4, MAP3K7CL, MBOAT1, PUM1, SPN, PPP6R3, SRSF6, CGN, TANC1, CASTOR2, IGLON5, NFIX, STOX2, CCDC198, BCL11A, RAB11FIP3, MAPK6, PHF6, EVC, SCN5A, SLC25A36, TMEM237, SHLD1, LIMCH1, RCAN2, BLTP3A, EPHA8, CLPS, EID1, CHCHD3, GJA1, PIK3R1, GRM1, TENT4B, PTPN4, BDNF, BRI3BP, MS4A1, ZNF346, NATD1, MTF2, ATE1, PDP2, ARPIN, RNF38, SLC20A2, ROCK2, RB1CC1, PDAP1, STPG4, TMEM167A, THAP1, RSPH3, EOLA1, PTK2, TMEM123, AKAP11, SNCAIP, SSH1, STAG1, FCMR, MICAL3, ACVR2B, SGIP1, SUPT16H, C2CD2L, FBLIM1, HSPA4L, ALDH6A1, PPARD, FEM1C, JPH2, OGFOD1, RNF126, ABI1, FBXL18, ATCAY, IER5L, CANX, RHOC, ARX, PDZD8, PHF21A, ARHGAP6, TNRC6B, CYP20A1, PACSIN2, LZTS3, ITGA8, CELF6, ADCY1, OPTN, VMA12, DGKK, SERTM1, ITGAL, MIMS2, GNG2, DPEP1, MINDY2, GNE, DCUN1D4, ALX1, BEST2, PABIR3, BLOC1S6, CALN1, TENT5B, TMEM184B, ARHGAP42, ACSS2, DGKE, SLX4, ACACB, SPINT1, ZC3H3, EFR3A, FEZF2, CSTF2T, ZNF444, RAB4B, L3MBTL3, SEZ6L2, DLG1, PAN3, OLIG1, NMT1, RELN, TENT4A, RASGRP1, DCAF10, KIAA0040, SCRN1, CNOT9, SCN8A, KRTAP4-2, ZFP41, ATAD2B, ANO2, MIEF2, GNAI2, ATP6V1A, CLIP1
Column: 12967_2026_8094_MOESM5_ESM.xlsx-novel-hsa-miR-115-5p-Gene_Symbol

Paper: PMC13101241
